Paper: PMC2387061
Gene lists read by software from the paper's tables and supplementary files (Rummagene). Names were converted to human gene symbols, whatever the organism studied; row order is not kept.

Column: pone.0002293.s008.xls-Class_IV_Mitochondrial_encoded-Standard_Name
Caption: (http://www.biologie.ens.fr/lgmgml/publication/MitoGenesis/) but this work will only consider the 794 genes (including 8 mitochondrially-encoded genes, **Table S1**)  MLR properties of the mRNAs coding for mitochondrial products. The genes are grouped in functional modules following the work by Steinmetz group (Perocchi F, Jensen LJ, Gagneur J, Ahting U, von Mering C, et al. (2006). PLoS Genet 2: e170). Four MLR classes of RNA are distinguished by different colours. Class I and class II are mRNAs whose statistical analyses (SAM q values) indicate an asymmetrical localization. This mitochondrial localization is dependent or independent of the mRNA binding protein Puf3p, respectively. Class III corresponds to mRNAs translated on cytoplasmically-free ribosomes and class IV are mRNAs encoded in the mitochondrial genome. The MLR values (% of Mitochondrial Localization of mRNA) are represented for the wild type cell in standard growth conditions or with either cycloheximide or puromycin. The mutant strain Δpuf3 has also been analyzed. The decision whether a gene has prokaryotic homologue is from SGD database. Puf3p binding site is from the data of (Foat BC, Houshmandi SS, Olivas WM, Bussemaker HJ (2005) Proc Natl Acad Sci USA 102: 17675–17680) and (Gerber AP, Herschlag D, Brown PO (2004) PLoS Biol 2: E79). Puf3p target signifies that the corresponding mRNA has been retained in affinity chromatography with Puf3p (Gerber AP, Herschlag D, Brown PO (2004) PLoS Biol 2: E79).(0.38 MB XLS)  Click here for additional data file
Genes (5): MT-ATP6, MT-ATP8, MT-CO1, MT-CO2, MT-CO3

Column: pone.0002293.s010.xls-Feuil1-GENE
Caption: for structural proteins have their mRNA translated on free cytoplasmic polysomes (Figure 4B and **Table S3**)  The COX assembly factors are class I MLR-mRNAs. The different classes of genes were described previously (Fontanesi F, Soto IC, Horn D, Barrientos A (2006) Am. J. Physiol. Cell 291:C1129–1147). All the assembly factors are translated to the vicinity of mitochondria and 17 out 18 are likely to interact with Puf3p. The 8 nuclearly-encoded mRNAs coding for structural proteins are translated on free cytoplasmic polysomes.(0.04 MB XLS)  Click here for additional data file
Genes (20): CHCHD7, COA1, COX10, COX11, COX14, COX17, COX18, COX20, COX5A, COX5B, COX8A, MT-CO1, MT-CO2, MT-CO3, OXA1L, PET100, PET117, SCO1, SCO2, SURF1
